Paper: PMC4260155
Source: Rummagene, which extracts columns of genes from supplementary tables. Genes are given as human symbols even where the study used another organism, and not in the table's order.

Column: v1.xml-Table_1-Gene_Symbol
Genes (9): CLCN1, RHO, ABCC6, ROR2, VWF, F10, CRX, IFNGR1, HBB

Column: v1.xml-Table_2-Gene_Symbol
Genes (9): SOX10, MPZ, ELN, COL1A2, COL4A1, SLC4A1, NDUFS4, GLI3, ALS2

Column: v1.xml-Table_3-Gene_Symbol
Genes (10): GHR, COL2A1, SALL1, DMD, FGD4, COL1A1, HEXA, RB1, ATM, FBN1
